Source: Rummagene, which extracts columns of genes from supplementary tables. Genes are given as human symbols even where the study used another organism, and not in the table's order.

Genes (24): IGF2BP2 IGF2BP1 VIRMA YTHDF2 ELAVL1 METTL14 ALKBH5 FMR1 FTO HNRNPA2B1 YTHDF1 HNRNPC YTHDC1 IGF2BP3 WTAP YTHDF3 METTL16 RBM15 LRPPRC YTHDC2 ZC3H13 CBLL1 RBM15B METTL3
Column: Table_1.docx-0-m6ARegulator
Caption: LUAD according to previous studies, including 10 writers, 12 readers, and two erasers ( **Table S1**)  Click here for additional data file

Paper: PMC8718692
